Source: Rummagene, which extracts columns of genes from supplementary tables. Genes are given as human symbols even where the study used another organism, and not in the table's order.

Genes (7): BRCA1, FANCL, HES1, MAML1, NOTCH1, POLE, RAD51
Column: bjc2015262x6.docx-0-Protein
Caption: Click here for additional data file

Paper: PMC4647689
